Paper: PMC12090666
Source: Rummagene, which extracts columns of genes from supplementary tables. Genes are given as human symbols even where the study used another organism, and not in the table's order.

Column: 12866_2025_4010_MOESM3_ESM.pdf-1-L10
Genes (13): RPL14, RPL18, RPL21, RPL22, RPL23, RPL24, RPL26, RPL27, RPL29, RPL32, RPL34, RPL35, RPL37

Column: 12866_2025_4010_MOESM5_ESM.pdf-0-Strain_name_in_this_article
Genes (18): PSMD1, RPL10, RPL18, RPL22, RPL23, RPL24, RPL26, RPL28, RPL29, RPL32, RPL34, RPL35, RPL36, RPL37, RPL38, RPL39, RPL41, UBA52
